Source: Rummagene, which extracts columns of genes from supplementary tables. Genes are given as human symbols even where the study used another organism, and not in the table's order.

Genes (298): A1BG, A2M, ACAT1, ACTA1, ACTA2, ACTBL2, ACTC1, ACTG2, ACTN3, ADAMTS13, ADAMTSL2, ADAMTSL4, ADIPOQ, AFM, AGT, AHSG, ALB, ALCAM, ALDOB, ALDOC, AMBP, AMZ1, ANG, ANGPTL3, ANPEP, APCS, APOA1, APOA2, APOA4, APOB, APOC1, APOC2, APOC3, APOC4, APOD, APOE, APOH, APOM, ARFGEF3, AZGP1, B2M, B4GAT1, BCHE, C1QA, C1QB, C1QC, C1R, C1RL, C1S, C2, C3, C4A, C4BPA, C4B_2, C5, C6, C7, C8A, C8B, C8G, C9, CA1, CA2, CAMP, CAT, CCL14, CCL16, CD14, CD163, CD5L, CDH5, CEP162, CFB, CFD, CFH, CFHR1, CFHR5, CFI, CFL1, CFP, CKB, CLEC3B, CLU, CNDP1, COL6A1, COMP, CP, CPA3, CPB2, CPN1, CPN2, CRHBP, CRTAC1, CSF1R, CST3, CST6, CTBS, CTSD, CTSG, DBH, DDAH2, DHX58, DKK4, DPP4, ECM1, EFEMP1, EFNB2, EGFR, ENO1, EXTL2, F10, F11, F12, F13A1, F13B, F2, F5, F8, FAH, FAM3C, FBLN1, FCGBP, FCGR2C, FCGR3A, FCGR3B, FETUB, FGA, FGB, FLT4, FN1, FOLR2, FRMPD2, FTL, GAPDH, GAPDHS, GC, GGH, GLIPR2, GNPTG, GP1BA, GP5, GPLD1, GPX3, GRN, GSN, GZMH, HBB, HGFAC, HP, HPX, HRG, HSPA5, HSPA8, HSPG2, ICAM1, ICAM2, IGFBP2, IGFBP4, IGFBP5, IGFBP6, IGL, IGLL5, IRS4, ITGB2, ITIH1, ITIH2, ITIH4, JCHAIN, KLK6, KLKB1, KNG1, KRT1, KRT13, KRT6B, KRT76, KRT9, LBP, LCAT, LCP1, LDHB, LGALS1, LGALS3BP, LILRA3, LMAN2, LOC102724971, LPA, LRG1, LSAMP, LUM, LYZ, MAN1A1, MAP3K19, MASP1, MBL2, MCAM, MEGF8, MEP1A, MINPP1, MMRN2, MRC2, MST1, MYH1, MYH13, MYH2, MYH3, MYH4, MYH8, MYL11, MYL3, NAPB, NEGR1, NLRP2, NUCLEOLIN, OAF, OGN, ORM1, ORM2, PAPLN, PCOLCE, PCSK9, PDIA3, PDLIM1, PEAR1, PEBP1, PEBP4, PEPD, PFN1, PGLYRP1, PI16, PLA2G1B, PLG, PLGLB2, PNP, PON1, POTEE, POTEF, PPBP, PPIA, PRDX2, PRG3, PROCR, PROS1, PRSS2, PTGDS, PYGB, PYGM, PZP, RARRES2, RBP4, RECK, RNASE1, RNASE2, RNASE4, RTN4RL2, S100A8, S100A9, S100P, SAA1, SAA2-SAA4, SAA4, SELENOP, SERPINA1, SERPINA10, SERPINA3, SERPINA4, SERPINA5, SERPINA6, SERPINA7, SERPINC1, SERPIND1, SERPINE1, SERPINF1, SERPINF2, SHBG, SIRPB1, SOD3, SPARC, TALDO1, TECTA, TENM3, TF, TFRC, TGFBI, THBS1, THBS4, TIMP1, TIMP2, TPI1, TPM1, TRIM37, TTR, TUFM, VASN, VCAM1, VNN1, VTN, VWF, YWHAZ
Column: 41598_2018_24270_MOESM16_ESM.xlsx-PCa5_PHA-BestGeneName
Caption: Dataset 1O

Genes (247): A1BG, A2M, ACTBL2, ACTG2, ADA2, ADIPOQ, AFM, AGT, AHSG, AKNAD1, ALB, AMBP, ANG, ANGPTL3, APCS, APOA1, APOA2, APOA4, APOB, APOC1, APOC3, APOC4, APOD, APOE, APOF, APOH, AZGP1, B2M, BASP1, BCHE, BSN, C1QA, C1QB, C1QC, C1R, C1RL, C1S, C1orf56, C2, C3, C4A, C4BPA, C4B_2, C5, C6, C7, C8A, C8B, C8G, C9, CA1, CALML5, CAMP, CAT, CAVIN2, CCL14, CD14, CD59, CD5L, CDH13, CDH2, CDH5, CDSN, CFB, CFD, CFH, CFHR1, CFHR5, CFI, CFL1, CFP, CHGA, CHGB, CILP, CLEC3B, CLU, CNDP1, COL1A1, COL1A2, COL3A1, COL4A2, COL5A2, CORO1A, CP, CPB2, CPN1, CPN2, CRHBP, CRTAC1, CST3, CTBS, CYCS, DAG1, DBH, ECM1, EFEMP1, ENPP2, F10, F11, F12, F13A1, F13B, F2, F5, F9, FBLN1, FCGR3A, FETUB, FGB, FGL2, FKBP1A, FN1, FOXF1, GC, GGH, GLIPR2, GP5, GPLD1, GPX3, GSN, GZMH, HBA2, HBB, HGFAC, HP, HPX, HRG, HSPA5, HSPG2, HTRA1, HYOU1, ICAM1, IGFBP2, IGFBP4, IGFBP5, IGFBP6, IGL, IGLL5, INHBC, ITIH1, ITIH2, ITIH4, IVL, JCHAIN, KLKB1, KNG1, KRT1, KRT6B, LBP, LCAT, LCN2, LCP1, LEAP2, LGALS3BP, LPA, LRG1, LTBP2, LUM, LYZ, MAPK15, MARCKS, MB, MBL2, MST1, MTPN, NENF, NSFL1C, NUCB1, OAF, ORM1, ORM2, PCOLCE, PDLIM1, PEBP1, PEBP4, PF4, PF4V1, PFN1, PI16, PI3, PIGK, PIKFYVE, PLG, PLGLB2, PON1, PPBP, PRAP1, PRDX1, PRDX2, PRG4, PROS1, PSAP, PTGDS, RBP4, RNASE1, RNASE2, S100A8, S100A9, SAA1, SAA2, SAA2-SAA4, SAA4, SBSN, SELENOP, SERPINA1, SERPINA10, SERPINA3, SERPINA4, SERPINA5, SERPINA6, SERPINA7, SERPINC1, SERPIND1, SERPINF1, SERPINF2, SH3BGRL, SH3BGRL3, SHBG, SLC38A10, SLPI, SLU7, SOD1, SOD3, SPARC, SPARCL1, SPINK1, SPINK5, SPINK7, SPP1, SRGN, SUSD5, TF, TFRC, TGOLN2, THBS1, THBS4, TIMP1, TIMP2, TNFRSF12A, TNXB, TOR1AIP2, TTR, VASN, VTN, VWF, ZFHX3, ZYX
Column: 41598_2018_24270_MOESM8_ESM.xlsx-BPH4_UNB-BestGeneName
Caption: Dataset 1G

Genes (181): A1BG, A2M, ACTBL2, ADA2, AFM, AGT, AHSG, ALB, AMBP, APCS, APOA1, APOA2, APOA4, APOB, APOC1, APOC3, APOD, APOE, APOF, APOH, AZGP1, B2M, BCHE, C1QA, C1QB, C1QC, C1R, C1RL, C1S, C2, C3, C4A, C4BPA, C4B_2, C5, C6, C7, C8A, C8B, C8G, C9, CCDC126, CCL14, CD14, CD44, CD59, CD5L, CDH13, CDH5, CFB, CFD, CFH, CFHR1, CFHR5, CFI, CFL1, CFP, CLEC3B, CLU, CNDP1, COMP, CP, CPB2, CPN1, CPN2, CST3, CSTA, CTBS, DKK3, DNAH9, ECM1, EFEMP1, F10, F12, F13B, F2, F5, F8, F9, FBN1, FCGR3A, FETUB, FGB, FN1, FTL, GC, GGH, GOLM2, GP5, GPLD1, GPX3, GRN, GZMH, HBB, HGFAC, HP, HPX, HRG, HYOU1, ICAM1, ICAM2, IGFBP2, IGFBP4, IGFBP5, IGFBP6, IGL, IGLL5, ITIH1, ITIH2, ITIH4, JCHAIN, KLKB1, KNG1, KRT1, KRT6B, LAMP1, LBP, LCAT, LCP1, LGALS3BP, LPA, LRG1, LSAMP, LUM, LYZ, MAP3K10, MBL2, MMRN1, MST1, MTCL2, NOTCH2, NOTCH3, OAF, ORM1, ORM2, PCOLCE, PF4, PF4V1, PLG, PLGLB2, PLXDC2, PON1, PPBP, PRG4, PROS1, PSAP, PTGDS, RBM20, RBP4, RNASE1, RNASE2, SELENOP, SERPINA1, SERPINA10, SERPINA3, SERPINA4, SERPINA5, SERPINA6, SERPINA7, SERPINC1, SERPIND1, SERPINF1, SERPINF2, SHBG, SLPI, SPTBN5, SRGN, SUSD5, TENM3, TF, TFPI, THBS1, THBS4, TIMP2, TTN, TTR, UBE4B, USP15, VASN, VTN, VWF
Column: 41598_2018_24270_MOESM8_ESM.xlsx-BPH4_AAL-BestGeneName
Caption: Dataset 1G

Genes (165): A1BG, A2M, ACTBL2, ACTG2, ADIPOQ, AFM, AGT, AHSG, ALB, AMBP, ANPEP, APCS, APOA1, APOA2, APOA4, APOB, APOC1, APOC3, APOD, APOE, APOH, AZGP1, B2M, BCHE, BMP1, C1QA, C1QB, C1QC, C1R, C1RL, C1S, C2, C3, C4A, C4BPA, C4B_2, C5, C6, C7, C8A, C8B, C8G, C9, CA1, CCL14, CCL5, CD14, CD55, CD5L, CDH5, CFB, CFD, CFH, CFHR1, CFHR5, CFI, CFP, CLEC3B, CLU, CNDP1, CP, CPB2, CPN1, CPN2, CST3, DNAH3, DNAH7, DNPEP, ECM1, EFEMP1, EPHB3, F10, F12, F13B, F2, F5, FBLN1, FETUB, FN1, GC, GDI2, GGH, GP5, GPLD1, GPX3, GSN, GZMH, HBA2, HGFAC, HP, HPX, HRG, ICAM1, IGFBP2, IGFBP5, IGL, IGLL5, ITIH1, ITIH2, ITIH4, JCHAIN, KCNQ5, KDM4A, KLKB1, KNG1, KRT1, KRT13, KRT2, KRT6B, KRT76, LBP, LCAT, LGALS3BP, LPA, LRG1, LUM, LYZ, MBL2, MST1, MT1G, MUC19, OAF, ORM1, ORM2, PCOLCE, PF4, PF4V1, PLG, PLGLB2, PON1, PPBP, PPP1R16A, PROS1, PRSS2, PTGDS, RBP4, SAA1, SAA2, SAA2-SAA4, SAA4, SAMD9, SELENOP, SERPINA1, SERPINA10, SERPINA3, SERPINA4, SERPINA5, SERPINA6, SERPINA7, SERPINC1, SERPIND1, SERPINF1, SERPINF2, SHBG, TF, TFRC, THBS1, THBS4, TIMP2, TMEM132A, TTR, UBE2Q2, VASN, VTN, ZC3H6
Column: 41598_2018_24270_MOESM8_ESM.xlsx-BPH4_PHA-BestGeneName
Caption: Dataset 1G

Genes (313): A1BG, A2M, ABRACL, ACAT1, ACTBL2, ACTG2, ADAMTS13, ADAMTS8, ADGRB2, ADIPOQ, AFM, AGA, AGT, AHSG, AHSP, ALB, ALDOB, AMBP, ANGPTL3, ANPEP, APCS, APOA1, APOA2, APOA4, APOB, APOC1, APOC3, APOD, APOE, APOF, APOH, ARHGDIA, ARHGDIB, ATM, ATRN, AZGP1, B2M, BASP1, BCAM, BCHE, BLVRB, BST1, C1QA, C1QB, C1QC, C1R, C1RL, C1S, C1orf56, C2, C3, C4A, C4BPA, C4B_2, C5, C6, C7, C8A, C8B, C8G, C9, CA1, CA2, CALM3, CALML3, CALML5, CALR, CALU, CAMP, CAT, CAVIN2, CD14, CD59, CD5L, CDH13, CFB, CFD, CFH, CFHR1, CFHR5, CFI, CFL1, CFP, CHGA, CHGB, CLEC3B, CLU, CNDP1, COL1A1, COL1A2, COL2A1, COL3A1, COL4A2, COL4A4, COL5A2, COMP, COQ4, CORO1A, CP, CPB2, CPN1, CPN2, CRTAC1, CSMD3, CST3, CST6, CSTA, CSTB, CTBS, DAG1, DBH, DBI, DCAF17, DMKN, DNAH7, DNAH9, DOCK7, DSG2, ECM1, EFEMP1, EFHD2, F10, F12, F13A1, F13B, F2, F5, F9, FABP5, FBLN1, FBLN5, FBN1, FETUB, FGA, FGB, FGG, FGL2, FKBP1A, FN1, FTL, GC, GGH, GLIPR2, GP5, GPLD1, GPX3, GRN, GSN, GUCA2A, GZMH, H4C1, HBB, HGFAC, HP, HPX, HRG, HSP90AB1, HSP90B1, HSPA1L, HSPA5, HSPA8, HSPG2, HYDIN, HYOU1, ICAM1, IGFBP2, IGFBP4, IGFBP5, IGFBP6, IGL, IGLL5, INHBC, INHBE, ITIH1, ITIH2, ITIH4, IVL, JCHAIN, KIF7, KLKB1, KNG1, KRT1, KRT13, KRT6B, KRT76, KRT9, LBP, LCAT, LCN2, LCP1, LDHB, LGALS3BP, LMNA, LPA, LRG1, LUM, LYZ, MAN1A1, MAP3K19, MARCKS, MASP1, MBL2, MCAM, MINPP1, MMP9, MSN, MST1, MYOC, NCAM1, NENF, NHERF1, NUCB1, NUCLEOLIN, OAF, ORM1, ORM2, P4HB, PAPLN, PCSK9, PDIA3, PDIA4, PDLIM1, PEBP1, PI16, PIGR, PKM, PLEK, PLG, PLGLB2, PLS1, PLXDC2, PON1, PPBP, PPIB, PRAP1, PRDX1, PRDX2, PRG4, PROS1, PSAP, PTGDS, QSOX1, RAD23B, RARRES2, RBM20, RBP4, RCN1, RCOR2, RECK, RNASE1, S100A4, S100A8, S100A9, S100P, SAA1, SBSN, SELENBP1, SELENOP, SERPINA1, SERPINA10, SERPINA3, SERPINA4, SERPINA5, SERPINA6, SERPINA7, SERPINB1, SERPINC1, SERPIND1, SERPINE1, SERPINF1, SERPINF2, SETSIP, SFTPD, SH3BGRL, SH3BGRL3, SHBG, SLC38A10, SLPI, SLURP1, SOD1, SPARC, SPARCL1, SPINK1, SPINK5, SPINK7, SRGN, SSC5D, TAGLN, TENT4A, TF, TFF1, TFRC, TGFBI, TGOLN2, THBS1, THBS4, TIMP2, TLN1, TNFRSF12A, TNN, TNXB, TTR, VASN, VASP, VCL, VIM, VOPP1, VTN, VWF, YWHAG, YWHAZ, ZCCHC2, ZYX
Column: 41598_2018_24270_MOESM17_ESM.xlsx-PCa6_UNB-BestGeneName
Caption: Dataset 1P

Genes (305): A1BG, A2M, ACAT1, ACTBL2, ACTG2, ADAMTS13, ADAMTSL2, ADAMTSL4, ADIPOQ, AFM, AGT, AHSG, ALB, ALCAM, ALDOB, ALDOC, ALPK3, AMBP, ANG, ANGPTL3, ANKK1, ANPEP, APCS, APOA1, APOA2, APOA4, APOB, APOC1, APOC2, APOC3, APOC4, APOD, APOE, APOH, APOM, ARFGEF3, ARHGDIB, ATRN, AZGP1, B2M, B4GAT1, BCAM, BCHE, BLTP2, BLVRB, BSN, BST1, C1QA, C1QB, C1QC, C1R, C1RL, C1S, C2, C3, C4A, C4BPA, C4B_2, C5, C6, C7, C8A, C8B, C8G, C9, CA1, CA2, CAMP, CAT, CCL14, CD14, CD163, CD5L, CD93, CDH5, CFB, CFD, CFH, CFHR1, CFHR4, CFHR5, CFI, CFP, CILP2, CLEC3B, CLIC1, CLU, CNDP1, CNTN1, COL9A1, COMP, CP, CPB2, CPN1, CPN2, CRHBP, CRTAC1, CSF1R, CST3, CST6, CTBS, CTSD, DBH, DPP4, DSG2, ECM1, EFEMP1, EFNB1, EFNB2, ENO1, EXTL2, F10, F11, F12, F13A1, F13B, F2, F5, FAM3C, FBLN1, FBN1, FCGBP, FCGR2C, FCGR3A, FCGR3B, FCN2, FETUB, FGA, FGB, FN1, FOLR2, FTL, GC, GGH, GLIPR2, GNPTG, GP1BA, GP5, GPLD1, GPX3, GRN, GSN, GZMH, HBA2, HBB, HBD, HFE, HGFAC, HLA-A, HLA-B, HLA-C, HP, HPX, HRG, HSP90B1, HSPA5, HSPA9, HSPG2, HYDIN, HYOU1, ICAM1, ICAM2, IGFBP2, IGFBP4, IGFBP5, IGFBP6, IGL, IGLL5, IL6ST, INTS10, ISLR, ITGB2, ITIH1, ITIH2, ITIH4, JCHAIN, KIF7, KLK6, KLKB1, KNG1, KRT1, KRT13, KRT15, KRT6B, KRT76, KRT9, LBP, LCAT, LCP1, LDHB, LGALS1, LGALS3BP, LILRA3, LPA, LRG1, LSAMP, LUM, LYZ, MASP1, MBL2, MCAM, MEP1A, MMP9, MMRN2, MRC2, MST1, MTCL1, MYCBP2, MYH6, MYH7, NAV3, NCAM1, NCAN, NCOR1, NEGR1, OAF, OGN, ORM1, ORM2, PAPLN, PCOLCE, PCSK1N, PCSK9, PDIA3, PDLIM1, PEAR1, PEBP1, PEBP4, PEPD, PF4, PF4V1, PFN1, PGAM1, PGAM2, PGAM4, PGLYRP1, PIGR, PLA2G7, PLG, PLGLB2, PON1, POTEE, POTEF, PPBP, PPIA, PRDX1, PRDX2, PROCR, PROS1, PRSS12, PRSS2, PTGDS, PZP, RARRES2, RBP4, RECK, RNASE1, RNASE2, RNASE4, RNASE6, ROBO4, RTN4RL2, S100A8, S100A9, S100P, SAA1, SAA2-SAA4, SAA4, SELENOP, SERPINA1, SERPINA10, SERPINA3, SERPINA4, SERPINA5, SERPINA6, SERPINA7, SERPINC1, SERPIND1, SERPINF1, SERPINF2, SHBG, SIRPB1, SLFN13, SOD3, SPARC, TDRD12, TF, TFRC, TGFBI, THBS1, THBS4, TIMP1, TIMP2, TNXB, TPI1, TRIM37, TTR, TUFM, UBXN1, VASN, VCAM1, VNN1, VTN, VWF, YWHAZ
Column: 41598_2018_24270_MOESM17_ESM.xlsx-PCa6_PHA-BestGeneName
Caption: Dataset 1P

Genes (62): A1BG, ABI3BP, AFM, AHSG, APOM, ATRN, AZGP1, B2M, BST1, C1QA, C1R, C2, C3, C4A, C4BPA, C4BPB, C5, C6, C7, C8A, C8B, C9, CACNA2D1, CD163, CFHR1, CFI, CFP, CLU, CPB2, CPN1, F2, FETUB, FGG, GC, HRG, IGFBP3, IGFBP4, INHBC, ITIH1, ITIH2, ITIH3, ITIH4, KLKB1, KNG1, LPA, LRG1, LUM, MASP1, MCAM, MST1, PROS1, PTPRM, RNASE1, SERPINA10, SERPINA3, SERPIND1, SERPINF1, SERPINF2, SHBG, SRGN, TF, VTN
Column: 41598_2018_24270_MOESM24_ESM.xlsx-Dataset_4A-Supplementary_Dataset_4A_Summary_Statistics_of_Significant_Proteins_grouped_by_gene_name_with_p-values
Caption: protein level, which was calculated as an average of all identified glycoforms, for which 2**4**  Dataset 4

Genes (136): A2M, ADAMDEC1, ADAMTS13, ADAMTSL2, ADAMTSL4, ALCAM, AMBP, APOB, APOD, APOF, APOH, ASGR2, ATF6B, BCHE, BTD, C1RL, C1S, CADM1, CALR, CCN2, CD14, CD44, CD59, CD93, CFD, CFH, CFHR2, CHL1, COL18A1, COL1A1, COL6A3, COMP, CP, CPN2, CR2, CRISP3, CRTAC1, CST6, CTSS, DBH, DPEP2, ECM1, EFEMP1, F10, F11, F12, F13B, F5, F7, F9, FBLN1, FBN1, FCGBP, FCGR3A, FCN3, FGA, FGB, FGFR1, FGL2, FN1, FSTL1, GNPTG, GOLM1, GP1BA, GP5, GPLD1, GRN, H6PD, HABP2, HGFAC, HPX, HSPG2, ICAM1, IGF2, IGFALS, IGFBP7, IL18BP, IL1RAP, ISLR, JAG1, LCAT, LCN2, LGALS3BP, LSAMP, LTBP1, MARCO, MASP2, MINPP1, MMP2, MMP9, MMRN1, NCAM1, NEGR1, NOTCH1, NOTCH3, NOTCH4, PCOLCE, PCSK9, PEAR1, PGLYRP2, PI16, PIGR, PIK3IP1, PLXDC1, PON1, PRG4, PROC, PROCR, PROZ, PSAP, PTGDS, PTPRG, QSOX1, RECK, RNASE2, ROBO4, SELENOP, SELL, SERPINA1, SERPINA4, SERPINC1, SERPING1, SIRPA, SNED1, SOD3, SPARC, SPARCL1, SSC5D, STAB1, TFPI, TFRC, THBS1, TIMP1, VCAM1, VNN1, VWF
Column: 41598_2018_24270_MOESM24_ESM.xlsx-Dataset_4B-Supplementary_Dataset_4B_Summary_Statistics_of_Non-significant_Proteins_grouped_by_gene_name_with_p-values
Caption: protein level, which was calculated as an average of all identified glycoforms, for which 2**4**  Dataset 4

Genes (259): A1BG, A2M, ABRACL, ACAT1, ACTBL2, ACTG2, ADAMTSL4, ADIPOQ, AFM, AGA, AGT, AHSG, ALB, AMBP, ANPEP, ANXA1, APCS, APOA1, APOA2, APOA4, APOB, APOC1, APOC2, APOC3, APOC4, APOD, APOE, APOF, APOH, ARHGDIB, ATRX, AZGP1, B2M, BASP1, BCHE, C1QA, C1QB, C1QC, C1R, C1RL, C1S, C1orf56, C2, C3, C4A, C4BPA, C4B_2, C5, C6, C7, C8A, C8B, C8G, C9, CA1, CA2, CALR, CAMP, CANX, CARMIL2, CAVIN2, CBLN4, CCDC83, CCN2, CD14, CD59, CD5L, CDH13, CDH5, CFB, CFD, CFH, CFHR1, CFHR5, CFI, CFP, CHD6, CHD7, CHGA, CILP, CLEC3B, CLU, CNDP1, COL1A1, COL1A2, COL2A1, COL3A1, COL4A2, COL5A1, COLEC10, COMP, CORO1A, CP, CPB2, CPN1, CPN2, CRTAC1, CST3, CST6, CSTA, CSTB, DBH, DBI, DMKN, DNHD1, DSG1, DSG2, ECM1, EFEMP1, ENO1, F10, F12, F13A1, F13B, F2, F5, F9, FBLN1, FBLN5, FBN1, FETUB, FGA, FGB, FGG, FKBP1A, FN1, FTL, GC, GGH, GLIPR2, GP5, GPLD1, GPX3, GRM1, GSN, GZMH, HECTD1, HGFAC, HP, HPX, HRG, HSPA5, HSPA8, HSPG2, HYOU1, ICAM1, IGFBP2, IGFBP4, IGFBP5, IGFBP6, IGL, IGLL5, INHBC, ITIH1, ITIH2, ITIH4, IVL, JCHAIN, KLKB1, KNG1, KRT1, KRT13, KRT2, KRT6B, KRT76, KRT9, LBP, LCAT, LCP1, LDHB, LGALS3BP, LMNA, LPA, LRG1, LTBP4, LUM, LYZ, MARCKS, MBL2, MST1, NCAM1, NENF, NOTCH2, ORM1, ORM2, PCOLCE, PDLIM1, PDZD2, PDZD7, PEBP1, PEBP4, PI16, PIGR, PKM, PLEK, PLG, PLGLB2, PON1, PPBP, PRG4, PROS1, PRRC2A, PTGDS, PZP, RARRES2, RBP4, RFT1, RNASE1, S100A8, S100A9, S100P, SBSN, SELENOP, SERPINA1, SERPINA10, SERPINA3, SERPINA4, SERPINA5, SERPINA6, SERPINA7, SERPINC1, SERPIND1, SERPINF1, SERPINF2, SH3BGRL, SH3BGRL3, SHBG, SKOR2, SLC38A10, SLPI, SOD1, SPARC, SPATA20, SPINK1, SPINK5, SSC5D, TANC2, TF, TFF1, TFF3, TFRC, TGFBI, TGOLN2, THBS4, TIAM1, TIMP2, TMSB4X, TNFRSF12A, TNXB, TTC23, TTR, VASN, VASP, VCL, VNN1, VTN, VWF, YWHAZ, ZYX
Column: 41598_2018_24270_MOESM7_ESM.xlsx-BPH3_UNB-BestGeneName
Caption: Dataset 1F

Genes (245): A1BG, A2M, ACAT1, ACTBL2, ACTG2, ADAMTSL2, ADAMTSL4, ADIPOQ, AFM, AGT, AHSG, ALB, ALCAM, ALDOB, AMBP, ANG, ANPEP, APCS, APOA1, APOA2, APOA4, APOB, APOC1, APOC2, APOC3, APOC4, APOD, APOE, APOH, APOM, ARHGAP22, ARHGDIA, ATOSB, AZGP1, B2M, BACH1, BCHE, BST1, C1QA, C1QB, C1QC, C1R, C1RL, C1S, C2, C3, C4A, C4BPA, C4B_2, C5, C6, C7, C8A, C8B, C8G, C9, CAMP, CAT, CBLN4, CBY3, CCL14, CD14, CD5L, CD93, CDH13, CDH5, CFB, CFD, CFH, CFHR1, CFHR5, CFI, CFP, CILP, CILP2, CLEC3B, CLU, CNDP1, COL6A1, COMP, CP, CPB2, CPN1, CPN2, CST3, CST6, CTSD, CTSZ, DBH, DHH, DSG2, ECM1, EFEMP1, F10, F11, F12, F13A1, F13B, F2, F5, FAM3C, FBLN1, FBN1, FCGBP, FCGR3A, FETUB, FGB, FN1, FOLR2, FTL, GC, GGH, GLIPR2, GP1BA, GP5, GPLD1, GPX3, GSN, GZMH, H6PD, HGFAC, HLA-G, HP, HPX, HRG, HSPA5, HSPG2, HYDIN, HYOU1, ICAM1, ICAM2, IGFBP4, IGFBP6, IGL, IGLL5, IRS1, ISLR, ITIH1, ITIH2, ITIH4, JCHAIN, KHSRP, KIF18A, KLHL26, KLKB1, KNG1, KRT1, KRT13, KRT6B, LAMB1, LBP, LCAT, LCP1, LDHB, LGALS3BP, LILRA3, LMAN2, LPA, LRG1, LRRC7, LSAMP, LUM, LYZ, MASP1, MBL2, MCAM, MMRN1, MMRN2, MST1, NCAM1, NOTCH3, OAF, OGN, ORM1, ORM2, PCOLCE, PCSK9, PDIA3, PDLIM1, PEBP1, PEBP4, PF4, PFN1, PGLYRP1, PIGR, PLG, PLGLB2, PLXDC2, PON1, PPFIA4, PPIA, PROCR, PROS1, PRSS2, PTGDS, PZP, RBP4, RECK, RNASE1, RNASE2, RNASE4, ROBO4, S100A8, S100A9, S100P, SAA1, SAA2-SAA4, SAA4, SELENOP, SERPINA1, SERPINA10, SERPINA3, SERPINA4, SERPINA5, SERPINA6, SERPINA7, SERPINC1, SERPIND1, SERPINF1, SERPINF2, SETBP1, SHBG, SIRPA, SIRPB1, SOD2, SOD3, SPARC, SRRM2, TF, TFRC, TGFBI, THBS1, THY1, TIMP1, TIMP2, TLN1, TLN2, TRIM37, TTR, VASN, VCAM1, VNN1, VTN, VWF, YWHAZ
Column: 41598_2018_24270_MOESM7_ESM.xlsx-BPH3_PHA-BestGeneName
Caption: Dataset 1F

Genes (260): A1BG, A2M, ACTBL2, ACTG2, ADIPOQ, AFM, AGA, AGT, AHNAK, AHSG, AHSP, ALB, AMBP, ANG, ANGPTL3, ANPEP, APCS, APOA1, APOA2, APOA4, APOA5, APOB, APOC1, APOC2, APOC3, APOC4, APOD, APOE, APOF, APOH, ARHGDIB, AZGP1, B2M, B3GNT8, BASP1, BCHE, BRCA2, C1QA, C1QB, C1QC, C1R, C1RL, C1S, C1orf56, C2, C3, C4A, C4BPA, C4B_2, C5, C6, C7, C8A, C8B, C8G, C9, CA1, CALR, CAMP, CAVIN2, CCL14, CD14, CD59, CD5L, CFAP184, CFB, CFD, CFH, CFHR1, CFHR5, CFI, CFL1, CFP, CHGA, CHGB, CHI3L1, CKM, CLEC3B, CLU, CNDP1, COL1A1, COL1A2, COL2A1, COL3A1, COL4A2, COL6A1, CORO1A, CP, CPB2, CPN1, CPN2, CST3, CST6, CSTB, CTBS, CYCS, DAG1, DBH, DMKN, ECM1, ECM2, EFEMP1, EMILIN2, F10, F11, F12, F13A1, F13B, F2, F5, F9, FABP5, FAH, FAT1, FBLN1, FBLN5, FCGR3A, FCGR3B, FETUB, FGB, FKBP1A, FN1, FRAT2, FTL, GC, GGH, GLIPR2, GOLPH3, GP1BA, GP5, GPLD1, GPX3, GSN, GUCA2A, H6PD, HBA2, HBB, HGFAC, HP, HPX, HRG, HSPA5, HSPG2, HTRA1, HYOU1, IFT54, IGFBP2, IGFBP4, IGFBP5, IGFBP6, IGL, IGLL1, IGLL5, IGSF21, INHBC, ITIH1, ITIH2, ITIH4, IVL, JCHAIN, KHSRP, KLKB1, KNG1, KRT13, KRT6B, KRT76, KRT84, LBP, LCAT, LCN2, LCP1, LDHB, LGALS3BP, LPA, LRG1, LUM, LYZ, MAP4, MARCKS, MASP1, MB, MBL2, MST1, MYH7, NENF, ORM1, ORM2, PCOLCE, PCSK1N, PDLIM1, PEBP1, PEBP4, PEPD, PF4, PF4V1, PFN1, PIK3C2A, PLG, PLGLB2, PLS1, PON1, PPBP, PPIA, PRAP1, PRDX2, PRG4, PROS1, PRSS12, PTGDS, RARRES2, RBP4, RNASE2, S100A8, S100A9, S100P, SAA1, SAA2, SAA2-SAA4, SAA4, SBSN, SELENOP, SERPINA1, SERPINA10, SERPINA3, SERPINA4, SERPINA5, SERPINA6, SERPINA7, SERPINC1, SERPIND1, SERPINE1, SERPINF1, SERPINF2, SH3BGRL, SH3BGRL3, SHBG, SLC38A10, SLPI, SNCA, SOD1, SOD3, SPARC, SPESP1, SPINK5, SRGN, SSC5D, TF, TFAP2A, TFRC, TGFBI, TGOLN2, THBS1, TNXB, TTN, TTR, VASN, VTN, VWF, XKR8, YWHAZ
Column: 41598_2018_24270_MOESM9_ESM.xlsx-BPH5_UNB-BestGeneName
Caption: Dataset 1H

Genes (154): A1BG, A2M, ACTBL2, AFM, AGT, AHSG, ALB, ALCAM, ALDH1A1, AMBP, ANPEP, APCS, APOA1, APOA2, APOA4, APOB, APOC3, APOD, APOE, APOF, APOH, AZGP1, B2M, BCHE, C1QA, C1QB, C1QC, C1R, C1RL, C1S, C2, C3, C4BPA, C4B_2, C5, C6, C7, C8A, C8B, C8G, C9, CCDC126, CD14, CD44, CD5L, CDH13, CDH5, CFB, CFH, CFHR1, CFHR5, CFI, CLEC3B, CLU, CNDP1, CP, CPB2, CPN1, CPN2, CST3, CTBS, DBH, ECM1, EFEMP1, F10, F12, F13B, F2, F5, F9, FBLN1, FCGR3A, FETUB, FGB, FGL2, FN1, FTL, GC, GGH, GOLPH3, GP1BA, GPLD1, GPX3, GZMH, HBB, HGFAC, HP, HPX, HRG, HSPA5, HYOU1, ICAM1, ICAM2, IGL, IGLL5, IL18BP, ITIH1, ITIH2, ITIH4, JCHAIN, KLKB1, KNG1, KRT1, KRT6B, LBP, LCAT, LCP1, LGALS3BP, LPA, LRG1, LUM, MBL2, MST1, MYO7B, NCAM1, OAF, ORM1, ORM2, PIK3IP1, PLG, PLGLB2, PLXDC2, PON1, PPBP, PROS1, PTGDS, RBP4, S100A8, SAA1, SAA2-SAA4, SAA4, SELENOP, SERPINA1, SERPINA10, SERPINA3, SERPINA4, SERPINA5, SERPINA6, SERPINA7, SERPINC1, SERPIND1, SERPINF1, SERPINF2, SHBG, SPARC, TF, TFRC, TGFBI, THBS1, TNXB, TTR, VASN, VTN, VWF
Column: 41598_2018_24270_MOESM9_ESM.xlsx-BPH5_AAL-BestGeneName
Caption: Dataset 1H

Genes (137): A1BG, A2M, ACTG2, AFM, AGT, AHSG, ALB, AMBP, APCS, APOA1, APOA2, APOA4, APOB, APOC1, APOC3, APOD, APOE, APOH, AZGP1, B2M, BCHE, BIRC6, C1QA, C1QB, C1QC, C1R, C1S, C2, C3, C4A, C4BPA, C4B_2, C5, C6, C7, C8A, C8B, C8G, C9, CD14, CD5L, CDH5, CFB, CFD, CFH, CFHR1, CFHR5, CFI, CFP, CLEC3B, CLU, COL19A1, COL4A4, COL6A3, CP, CPB2, CPN1, CPN2, CST3, DBH, ECM1, EFEMP1, F10, F12, F13B, F2, FBLN1, FCGR3A, FETUB, FN1, FTL, GC, GP1BA, GPLD1, GPX3, GZMH, HBB, HLA-B, HP, HPX, HRG, HSPA5, HYDIN, IGFBP5, IGFBP6, IGL, IGLL5, ITIH1, ITIH2, ITIH4, JCHAIN, KLKB1, KNG1, KRT1, KRT15, KRT6B, LCAT, LPA, LRG1, LUM, LYZ, MBL2, MST1, ORM1, ORM2, PF4, PF4V1, PFKFB2, PLG, PLGLB2, PON1, PPBP, PRDX2, PROS1, PTGDS, RBP4, SAA1, SAA2, SAA2-SAA4, SAA4, SELENOP, SERPINA1, SERPINA10, SERPINA3, SERPINA4, SERPINA5, SERPINA6, SERPINA7, SERPINC1, SERPIND1, SERPINF1, SERPINF2, SHBG, TF, TIMP2, TTR, VTN
Column: 41598_2018_24270_MOESM9_ESM.xlsx-BPH5_PHA-BestGeneName
Caption: Dataset 1H

Paper: PMC5916935 (part 3 of 3)
